Paper: PMC11273820
Gene lists read by software from the paper's tables and supplementary files (Rummagene). Names were converted to human gene symbols, whatever the organism studied; row order is not kept.

Column: animals-14-02096.nxml-Table_6-Candidate_Genes
Genes (13): AP4S1 CADM2 DPY19L1 FAM107B LYRM1 MAP2K6 MEP1B MGAT4C MYOZ2 PGR SLC25A4 SPAM1 TBX15
